Paper: PMC8387660
Gene lists read by software from the paper's tables and supplementary files (Rummagene). Names were converted to human gene symbols, whatever the organism studied; row order is not kept.

Column: Data_Sheet_2.docx-3-High_vs_Low_EndMT
Caption: = 0.86 (Supplementary Figure 1A). VC, AL thickness, and tenting area showed large heterogeneity (**Supplementary Table 1**)  Click here for additional data file
Genes (58): HBA2, FGL2, EPB41L2, CAVIN3, H1-10, LRP1, FBLIM1, GYPA, FTL, TAGLN2, HSPD1, HBD, HDGF, HRG, EHD2, AFM, IQGAP1, CLIC5, SNCA, ARF4, JCHAIN, LIMS2, ANXA4, LAP3, NDUFA7, APCS, LMCD1, LASP1, MYL6, CA2, APOA1, TINAGL1, HMGB1, HSPB2, KRT14, SRSF2, CAT, MAP4, CD55, HNRNPH3, TTN, COL1A1, NID1, TUFM, SLC4A1, PDLIM5, HINT1, SRSF3, SRSF1, SPTB, CA1, MED17, CAST, RPS12, HBB, FTH1, TGFB1I1, FBN1

Column: Data_Sheet_2.docx-3-Linear_Correlation_to_EndMT
Caption: = 0.86 (Supplementary Figure 1A). VC, AL thickness, and tenting area showed large heterogeneity (**Supplementary Table 1**)  Click here for additional data file
Genes (50): EHD2, ESD, LRP1, SERPINB6, PRDX2, PPBP, NDUFA7, RBMX, KCTD12, HSPA2, IQGAP1, FBLN2, F13A1, IGH, LAP3, GYPA, HAGH, HBA2, HRG, SCARB2, UQCRC1, PLA2G2A, PLXDC2, HBB, HNRNPH3, CYBRD1, CPB2, CA2, CAPZA1, PDIA4, SFPQ, HSP90AB1, LDHA, CAT, PGLS, HBD, LAMA5, BST1, CAVIN3, CNDP2, ECI2, PRDX6, MAOA, CLIC1, BLVRB, LAMP2, FTH1, SRPX, ADD3, LAMB1

Column: Data_Sheet_2.docx-4-Gene_name
Caption: = 0.86 (Supplementary Figure 1A). VC, AL thickness, and tenting area showed large heterogeneity (**Supplementary Table 1**)  Click here for additional data file
Genes (24): PRDX2, LASP1, PLA2G2A, MAOA, FTH1, HRG, TGFB1I1, COL1A1, EHD2, CAT, TTN, NID1, TAGLN2, LRP1, FGL2, CAST, HMGB1, BLVRB, IQGAP1, CA2, LMCD1, FBN1, SRPX, APOA1
